Source: Rummagene, which extracts columns of genes from supplementary tables. Genes are given as human symbols even where the study used another organism, and not in the table's order.

Genes (6): ITGA1, ITGA2, ITGB2, ITGAM, ITGB1, ACTB
Column: jfb-14-00211.nxml--Gene
Caption: amplify the target genes to allow the determination of relative expression are described in **Table 1**  qPCR primer pairsITGA1ITGA2ITGAMITGB1ITGB2ACTB

Paper: PMC10145888
